Paper: PMC5810006
Gene lists read by software from the paper's tables and supplementary files (Rummagene). Names were converted to human gene symbols, whatever the organism studied; row order is not kept.

Column: 12885_2018_Article_4021.nxml--Unnamed_0
Caption: containing AKAP genes were detected. AKAP7 and AKAP12, both located on chromosome 6 at 130.**5**  Copy number variations (CNVs) in cohorts 1 and 2 at AKAP containing lociGeneAKAP1AKAP5AKAP6AKAP7AKAP8AKAP11AKAP12
Genes (7): AKAP1, AKAP11, AKAP12, AKAP5, AKAP6, AKAP7, AKAP8

Column: 12885_2018_Article_4021.nxml--Gene
Genes (14): AKAP1, AKAP10, AKAP11, AKAP12, AKAP13, AKAP14, AKAP3, AKAP4, AKAP5, AKAP6, AKAP7, AKAP8, AKAP9, PALM2AKAP2
